Source: Rummagene, which extracts columns of genes from supplementary tables. Genes are given as human symbols even where the study used another organism, and not in the table's order.

Genes (9): CA3, FABP4, MB, MYBPC1, MYH15, MYOZ2, PLN, TNNI1, TPM3
Column: 12918_2017_396_MOESM2_ESM.docx-0-Gene

Paper: PMC5324283
